Paper: PMC11981678
Source: Rummagene, which extracts columns of genes from supplementary tables. Genes are given as human symbols even where the study used another organism, and not in the table's order.

Column: v1.xml-Table_1-Gene
Genes (5): APOA1, CETP, LIPC, NIPSNAP3A, SPC24
